Paper: PMC8881508
Gene lists read by software from the paper's tables and supplementary files (Rummagene). Names were converted to human gene symbols, whatever the organism studied; row order is not kept.

Column: 41537_2022_231_MOESM2_ESM.docx-2-Gene
Caption: Accordingly, deregulation of glutamate and neuroactive d-amino acids levels has been reported in schizophrenia brains5,2**3**  Supplemental Information
Genes (22): CAMK2A, SLC1A2, GRM2, GRM3, GRIA2, SYN1, GRIN2A, GAD2, GRM1, GRM5, SLC17A7, GRIN2B, ACTB, SLC17A6, GRIA3, DLG4, GRIA1, SLC1A3, GAD1, GRIN1, GRIA4, PPP1CA

Column: 41537_2022_231_MOESM2_ESM.docx-5-Unnamed_0
Caption: Accordingly, deregulation of glutamate and neuroactive d-amino acids levels has been reported in schizophrenia brains5,2**3**  Supplemental Information
Genes (20): GRIA1, GRIN2B, SLC17A6, GRM5, SLC17A7, SYN1, GRIN1, DLG4, GRM3, GRM2, SLC1A2, GRIN2A, GRM1, CAMK2A, GAD1, GRIA2, GRIA4, GRIA3, SLC1A3, GAD2
